Paper: PMC7789800 (part 4 of 4)
Gene lists read by software from the paper's tables and supplementary files (Rummagene). Names were converted to human gene symbols, whatever the organism studied; row order is not kept.

Column: 12864_2020_7182_MOESM7_ESM.xlsx-all_PG_OV-NearestNonOverlapGene
Genes (5): GSTM5 CR2 CD55 AMPD2 LCE3A

Column: 12864_2020_7182_MOESM7_ESM.xlsx-all-OverlapGenes
Genes (1636): SFI1 NFIB ANKS1B COQ8A SULT2B1 FUT9 DACH2 FAM167A F10 GCC1 CNTN4 FBXL13 FAM186B SLC35F1 CCBE1 MED12L USP12 MAGEA4 DAAM2 USP43 MKNK2 SRPK2 MYO5B ESYT2 ATP6V0A4 ZNF30 SLC1A7 CD109 ASB9 RTN1 MLPH POLR3B TEX29 CCDC57 VHL ZFP2 AMPH CASP8 PPP1R9A MAGI3 AFF1 SLIT3 CDH4 GJD4 SCAPER ATG7 RNASEH1 SLC35F3 PDE11A VANGL1 MAPK4 ZNF565 AGMO GARIN1A JPH2 GALNT8 LPP DCC RYBP NRXN3 RBM33 RIC3 SMN1 CIB2 VCX3A MGAT4C CMYA5 RNF213 GSPT1 SEMA3A ANK3 GPR35 SLC24A3 GRK5 PRKCA TMEM170A CBX1 TSBP1 NCAM2 MCF2L ZNF254 COL28A1 TRAPPC9 PTPRD ADAMTS18 CWC25 CLSTN2 PCNT ALK FBXO33 RASGRF1 TDRD5 CD2AP MKRN2 CTNNA3 HIC2 PDZD2 CCDC33 SLC16A9 PAK2 ZNF674 FAT3 SEMA5A APOA4 IQGAP3 RHBDL2 CCDC6 PBX3 RBPMS PRDM6 OTOG ATF7IP MAGI1 ARHGAP40 SLC6A12 EVA1C ERC1 PDXK ASCC2 SVOP SIRPB1 MAGT1 PTPRH CMTR2 PCDH15 SBSPON VWA8 PGR MRPL21 DNM2 B4GALNT4 SNRNP35 RPTOR NUDT7 SPOCK1 SMC2 DMRT1 ULK1 CASQ2 SULT6B1 DENND3 PALD1 CDC27 CTSS THBS2 SLC9B1 VWA2 MYO16 ADCY1 ARHGEF7 RPS6KA6 LARS1 RALGAPA2 STON2 BTNL9 TUBGCP3 EML6 PDE2A RIPOR2 FGGY EIF2AK1 SIPA1L2 ZNF627 ANKRD10 PNPLA7 CASP8AP2 RAC2 ZNF383 STPG4 OR5B3 FBXL4 LAMP3 CDH7 CFAP44 XIRP2 GALNT17 SAMM50 ADAMTS3 CDH23 PYGL GABRG1 DCDC2 GTF2A2 SLC1A2 SUSD5 ZNF623 NPC1 SLC25A26 CDH8 HPCAL1 RNF2 CACNA1C ENPP3 ING5 ECSCR FAM149A ZNF100 GZMA CLPTM1L NLN NTM ABCG2 PKD1L3 CEP85L NCEH1 SUPT3H RAP1A POU2F1 RAP1GAP2 RAB1A CACHD1 DLEC1 SLC9A1 LDB2 MLXIP DENND1B SP100 ACSM2B PLEKHA2 TNS1 NFATC1 APOLD1 WAS WDR70 UGGT1 LGR5 PCDH11X GLYATL2 SAXO2 POLN LMLN ZDHHC11 PPP2R5A PTPRT ELL KLKB1 PCCB MAPKAP1 NYX PLCB1 CNNM2 CAMTA1 CSMD3 LRP2 RNF38 TNFSF13B DTD1 LIMK2 PCSK6 COL23A1 INSIG1 MOCS1 TMC1 ENPP1 PDLIM3 ADAM22 SLC5A11 ANK2 OPHN1 ATP8A2 CIMAP3 NEGR1 TMEM242 IL33R ANKRD11 PCDH9 GABRA2 PLPP4 PNKD CBFA2T3 FMNL2 DYM MRPS35 CD80 CT55 IQCB1 FCMR PPP1R7 ACACB CLCN5 PDGFD ZNF728 ABCC6 EFCAB6 RFX2 DDX50 DNAH5 GSTM1 KCP GSG1L SLC14A2 LRRC69 LAMA2 XKR4 CUL4A DLGAP4 ASL MCF2L2 FHIT GABRB3 IGSF21 JAG2 SACK1F NDC80 MTSS1 ZNF793 THSD4 CLEC1A DUXA ADPRHL1 FBXO34 ETHE1 GSTM4 PRIM2 SNX9 CLEC19A NBPF1 SLC7A11 TUBGCP5 UBA3 USP4 CCR4 SMOC2 KCNIP4 GRIK2 CLEC6A GPR137C SPAST FBXL14 ANKRD30A KLHDC4 DCAF1 HIVEP1 GRAMD1B DNAH10 PIM3 PHF2 ZC3H7B NLRP2 SIMC1 ABCC4 GYPA ZBTB34 CCDC32 ARF4 BABAM2 GLB1L3 MUC2 SCML4 PCMT1 OXR1 SPIRE2 P3H2 TXNDC16 RIN2 PRPSAP2 TSPAN9 CCDC88C DCLK2 PNMA5 KCNJ6 CCDC73 LHX9 PLCL2 UBE2G1 NDST4 ARID2 OSBPL5 TIMM23 BCAS3 C2CD2 AKT3 PXDNL AMDHD1 HMGXB4 MYO3B MEF2C KLHL1 COL26A1 SYK SGK3 SLC16A7 WWOX HTRA3 ARL13A LAP3 ABLIM1 SENP7 TPK1 TANC1 DHRSX TOP3A ZNF415 OTOF PIAS4 NUBPL ABI2 TLCD5 IGF1 CHST9 LRPAP1 ADGRE2 SLC10A7 RAD23B TBCE SYNM DEPDC5 SEC63 LANCL1 MVB12B EXOC2 ATP10B EXT1 CACNA2D3 CIROZ SKA3 BIRC7 MCTP1 ZNF85 CTNNA2 PIAS1 MSRB3 ANKAR NRDE2 ANKMY1 TOX2 ADCY2 PCMTD1 ADAMTS12 ADGRA1 AP4E1 CPEB1 KGD4 PATJ MAPK3 MEGF11 CLSTN1 DPP10 OR8U8 RNF144B GPR158 CLEC10A PARVB CCDC40 FGFR2 ARHGEF10L OR11H4 NT5C1A MEGF6 COMMD9 CAMK1D ZNF605 MIER2 GALNTL6 ZNF665 FRAS1 SUCO TPPP NPSR1 SYNE1 EIF2B3 FYB2 HFM1 DLG1 PCBP3 ZSCAN22 APOL5 GNG2 KIF5C GALK2 COL27A1 POLK SATB2 EVI5 VSIG1 SNRK PRKN EPHB2 IFT81 MSRA CAPN8 MARCHF1 ASCC3 PAIP1 NBPF4 CALY TRPC6 B9D2 LRRC23 TYR MYLK4 SHISA5 NDUFS6 SART1 ZDHHC20 ADAMTS6 SGSM3 PPP3CA TSGA10 RTL4 PRKCZ DMD SOX5 DYNC2I1 ANLN CLEC4G HECW1 LRBA HIPK2 SEL1L2 DSCAM NEFM GRM7 PRB1 PPP4R2 CDH11 RIC1 SETBP1 TCF3 SNRPF RGPD3 CELF4 KLHL3 SPATA3 ALG1L2 CUX2 UBE2QL1 PGBD5 MARK1 ARHGAP20 GABRA5 ALLC SHOC1 ASTN2 FAM120B NXPH1 SCPEP1 ABI3BP SAGE1 LEO1 GRHL1 SEPTIN9 STAM MTA3 KIR3DL2 MICALL2 ECRG4 MYBL2 KREMEN1 PKHD1 EML5 LRCH1 SPIRE1 GNAL NCKAP5 FHOD3 AGAP1 GRID2 ACVR1 FER SHTN1 LTBP1 KLF7 ADAMTS14 COL4A2 KDM2B MBD3L3 LSM11 OR14I1 GPA33 THNSL2 SLC16A13 SMG1 HS2ST1 KCNJ16 SGCG NRCAM ABCC2 ZNF425 PLA2G6 PDE3B SLC25A18 PASD1 ACTG1 SPEF2 DCDC1 WDSUB1 SLC15A5 NIBAN1 NUP93 TMEM117 CLOCK LRRC37A LGI1 CCSER1 LUZP2 ADIPOR2 COL18A1 ATCAY TRPM4 ZNF521 DFFB SLC25A24 VCX2 UIMC1 CLEC17A NDUFB4 NCAPG2 MYO18B RSPO2 DEUP1 GABBR2 ZNF676 MCUB LPIN2 MBNL2 ALDH9A1 DLGAP1 ZNG1F CELF5 GLCCI1 MYLK TAOK3 GFRA2 MCTP2 BANK1 GLOD4 ZNF681 HS3ST2 KCND2 ABO NUTM1 TTYH1 GRIN2A COMMD7 SYNDIG1 MARCHF2 ITPR3 IKBKB KIAA1958 TAF4 PARL ITGA11 CRLF3 SH3RF3 HAUS2 COG3 SMYD3 CENPI USO1 ARHGAP42 DCP1B PKNOX1 SOS1 CRPPA NBPF3 COL19A1 NALCN BCAS1 PPP2R5C ABCB11 DAP3 CNTNAP2 MGMT MERTK MMP20 UBXN8 NTF3 SLC9A9 FHAD1 ADAMTS17 ST8SIA5 MUC5AC GBE1 CAMK2B MID2 ANTXR2 SORBS2 MUC19 ARID1B KCNB2 CTNNA1 ERI3 TRMT10C VAV3 SLC6A3 LRP5 UNC80 SH2D1A CEP112 NTSR1 L3MBTL4 RASA3 IFT140 WDR47 CNOT1 TMEM170B UNC5D EZR TSNARE1 F13B PTPRN2 CYTIP USP3 CCL19 SPNS3 NRDC CCDC171 EP400 VAPB CLASP2 SRARP SLC22A12 VPS50 LINGO2 SUPV3L1 UBP1 LRRC7 PTK2B TCP11 SLC37A3 PTPRM RIMBP2 ZNF99 ADAMTSL3 TARBP1 GARRE1 INPP5D RNF145 TMEM132D LIG3 DISP3 FAM135B IQCJ-SCHIP1 UGT8 PTPRK DEPDC1B RYR2 ICA1 CDH2 SGIP1 ARHGEF18 AARS2 MAPK10 LGALS9C CHN1 GOLM1 EDIL3 HIVEP3 NOL4L ODAD4 BCO1 PRDM15 UGT2B17 CNTNAP4 RYR1 BCL2L14 TLL2 EPSTI1 RPIA LMNTD1 SPANXB1 TMEM52B TOP6BL OTUD7A SHROOM3 EEA1 EXOC6 DOCK3 CACNB2 STAB2 KDM2A GABRG3 TRIM8 GPC5 SYT9 MYCT1 PSORS1C1 SGMS1 GRIK4 ROCK2 ZNF737 FRK TET1 OPTC KCNIP1 SLC22A23 INPP5A MTNR1A CDHR2 MYT1L SULF2 ASAP2 NUMB RYR3 NMT2 DPF3 IREB2 ATAD2B TSPAN8 USP47 HYDIN TBCD MYO1B QTGAL DHX57 ZDHHC14 COL5A1 ZNF490 SLC12A8 CNTN5 RETREG2 MYOM1 SERINC2 LRRC38 FMO5 AFF3 DMPK ENOX1 OR56B1 UBE4A SLC25A30 SNAP91 EHMT1 SMU1 DGKB NXN CC2D2A PER2 RPSA2 HSD17B11 AUTS2 PATL1 TUNAR ACSM3 MED27 VPS53 PTPN9 VAT1L MAP3K13 ROBO1 MECOM MID1 CRTC3 IRS2 XRN1 MYO3A ZNF91 ATP10A RABGAP1L TMPRSS6 AFF2 ANKRD36B RUFY1 ZGRF1 ACTN2 SPTLC3 SMARCC1 CFAP46 NFIA IGFBPL1 SPATA7 ZC3HAV1 PPP1R14C KANK1 RMND5A ZNF804B GDAP2 LYNX1 PLEKHG4B IP6K1 XRCC4 MED7 SIPA1L3 DNAH14 LPA MYT1 SHISA9 SPI1 INTS7 DGCR2 KLHDC2 TEX11 CYLC2 ZNF365 SLC24A2 OSBPL9 IFT43 FLT4 PLPP3 EXD3 CT45A3 EIPR1 PTPRG LRRC4B PGCKA1 PHEX FETUB CCR9 SLC4A10 RPS6KB1 NUTM2F CDH13 GMDS TSHZ2 PSMD1 BORA IGFL3 SLC30A9 PSPC1 CCDC136 CAMKMT DEAF1 CLEC18A ZNF791 ITPRID1 TNKS XPR1 PLAUR GBP3 FAM174A CATSPERB TRDN MUSK OCA2 GK PDLIM5 GRM5 MIMS1 SNTG2 C10orf67 ATG10 PCSK5 MYO7A LGR6 BHLHE40 ZNF804A RANGAP1 UNC5C SRSF9 L1TD1 PPIAL4A CTCFL SDK1 OLFM1 TAX1BP1 PDE8B NEMF CSRNP1 RBPJ ZNF716 ZFPM2 MOXD1 DDX10 ATP2C2 CTSO TOPAZ1 GSTT1 IFI16 MEOX2 GRHL3 SEMA4D NEK11 CPNE4 SAMD9L NOS3 GRTP1 USH2A EPHA3 TXNRD2 ZNF438 PANK1 ASIC2 DGKD SCAMP1 GNG4 MGAT5B TMEM41B HACE1 VIPR2 NCOA3 LRMDA CARD11 ZNF138 IKZF1 PPIP5K1 PDE1C RGN SPOCK3 AGPS SLC19A1 ST7 DOCK1 KLHL23 CDC42SE2 FBH1 PTPRR CCNG2 INO80 RALYL ANO5 OSBPL6 INPP4B ANKRD36 HRNR CELF2 HEATR4 ENAM FXYD5 TMEM120B RBCK1 CADM2 RFX7 RNF170 STOML3 ADGRL3 DACT2 SREBF1 DPYSL2 TMEM132C TMEM192 GTPBP4 SORL1 NCAN MTUS2 AHNAK2 MSR1 APOOL SNTG1 EYS DEFB131A FOXK2 CNTN6 AGBL4 CHRNA4 RHEX TYW1B PAPPA2 TMEM178B SEC23A TVP23A RSRC1 ZDHHC2 RPH3AL LCLAT1 ARHGAP15 KDM6B HTR2C CFTR MCC DLG2 ITGA9 CYP4F11 SCUBE1 CDIN1 CMIP PRDM16 NCBP3 CACNG7 ARHGAP39 NPHS1 INSR GALNT13 GALNT18 ZNF385D CEP126 ARID3B CLIC4 DAB1 PHF21B PCCA MMP8 KCNN3 OPRPN SLC20A2 CELSR1 IL2RA TECTA GPR157 SLC2A5 MAD1L1 PHACTR1 TSPAN33 WDR7 RRBP1 PTH2R ADGRV1 HPSE2 GRM4 ACSL3 AFAP1 XXYLT1 EML1 FNDC3B TRA2B LRRC4C PLCXD3 ZNF217 AHI1 ENTREP2 ADAMTS2 LRRC9 FKRP KIF26A COL6A1 BCL2L1 CFDP1 ZBTB8A KIF26B ST6GALNAC5 MICAL3 ASAP1 DDX46 PEPD TRMT5 MAP3K7CL GPC6 OR2A1 SLC2A9 ADCY8 ERC2 FBXL5 RGS7 ERBB4 EED DNAH6 KIF3B ABR KHDC3L CIMIP6 LDLRAD3 ZMAT4 MUC16 MXRA5 ADGRD1 CALCRL F11 CREB5 AHRR FOCAD CNST ARFGEF1 ASXL3 DNAH7 HPSE GLIS1 SV2C DIP2C HGSNAT IQSEC3 CALB2 ZFP14 ARMCX4 KDM5B SYNE3 NLRP9 GPR119 KLHL32 THSD7B SEMA3E UNKL ZFYVE28 EIF3H RAB3C PXDN TMEM168 RBM6 PLEKHA6 CCN4 KCNK10 MPPED1 COL4A6 SLC22A2 CYLC1 CEP44 TSLIG1 GIP CYP2D7 KIAA1549L ZFP41 TAFA5 SUMF1 HS3ST4 DACH1 RERE SUMO3 CHLSN SYT2 KIRREL3 RIMS1 SCARB1 UBE3D FSTL5 PTPN4 MCCC2 NWD2 NCALD FAM156A DCAF6 AKAP13 PPEF2 TSPAN11 ANKRD12 TPCN1 MCCC1 MGA DOCK8 MLC1 EML4 ARHGEF40 KCNG2 ANO2 LHFPL2 OVCH2 UTP4 DNAH12 KIF24 PIGN SEL1L TRPM3 METRNL CNOT10 ODF2L PLPP1 LRP8 COL22A1 SLC44A5 ADAM12 CHPT1 BRI3BP PRSS38 MICAL2 DEFB107A SPAG16 MROH5 HNRNPC CD5 VGLL4 TASP1 BTRC DRC11 SLC17A5 OGDHL DMBT1 TULP4 SESTD1 SLC25A33 GNGT1 ERICH1 CRYAA MTTP TLL1 HOOK1 GALR1 SLC39A11 MNAT1 EPHX1 TPO ASB5 TRIM54 BAIAP3 ARFGEF2 STUM NKAIN2 RTN4IP1 TMEM114 PCGF6 CACNA2D2 PDE10A EPHA8 IRAG2 CHST13 RNF214 FAM153A IPCEF1 MAP3K9 CSGALNACT2 MUC4 FRYL API5 GPI CR1 ATRNL1 SLC22A24 CTNND2 DDX51 LBP NLGN4X PCGF5 AGL STK24 ADAMTS20 FOXN3 SRGAP2B TGFBR3 TRPS1 NOTCH2 LIMS1 SEMA5B GRID2IP GABRR1 L3MBTL1 CTDP1 BOD1L1 GRHL2 BANP XKR6 TRAPPC12 TECPR1 DDR2 ATG5 HHAT ASMT ZNF57 VPS16 DYNLRB1 GNA15 SLC4A4 HORMAD1 CSTPP1 PDPR PSD3 SCN1A PLB1 TSC22D1 ACTRT2 NAALADL2 CCDC66 SDK2 C17orf67 GASK1A TWIST2 RAD51B NCF4 SPECC1L WIPF2 CHRM3 LEPR COPG2 TOP1MT ALKBH3 ATP11A DMXL1 ZNF275 MINPP1 MYO9A MINK1 TMLHE HOMER2 MCM4 ACER1 MRTFA COL4A3 SLC45A1 QSOX2 MAEA C4BPA KALRN FNDC1 HCN1 TBC1D22A C20orf96 TRIML1 CPB1 H6PD VAV2 MISO1 TMCO4 OBI1 C11orf58 ATAD3B ULK4 TRIM16 TMEM163 PADI3 TAF4B ARHGEF26 TMEM132B TRAF6 CDH3 ADARB1 DYNC2I2 STK39 WDR59 ARHGAP36 FGF2 EGFR ARMH3 FIGN BHMT RBMS3 RBFOX3 GNL3L EIF2AK4 MTMR8 DIPK2B FGD5 ARSB PRKG1 DDI2 SLC16A2 COPS7B DPP6 ADAMTS9 LHFPL6 COL21A1 COL9A3 PSME4 A2ML1 MIDEAS CLCN4 TFDP2 PPP1R12A SHANK2 UNCX NDST3 PHYHD1 CSMD1 RFX3 MGAM SLC12A1 CIT OR11H2 SYN3 TGM2 FRMPD4 EIF4EBP2 DENND2B DOT1L MACROD2 TM4SF1 ABCB5 ITPR2 KCNH1 GPKOW DNTTIP2 BAGE ADARB2 PRAMEF13 RIOK2 PNPLA3 PROKR2 AREG SMUG1 KCNMA1 CASTOR2 SUCLG2 CCDC42 GALM TRIO NCOR2 MIPOL1 PLSCR4 SVOPL RIN3 OR6C3 GMCL2 TMC6 UST RWDD2B SREK1 FMR1NB GRIN3A DOCK5 PALLD TMPRSS2 CALN1 LPGAT1 LHFPL3 COL6A5 NSRP1 SCAP MYEOV RUSC2 NEDD4L CATSPERD SFRP2 PRKACB GDF3 KLHL27 P2RY2 WNK2 SLA2 SORCS2 CACNA1B MAML2 ZNF407 TOX4 DISC1 TMEM268 RPS6KA2 DHRS4L2 KIF25 KDM4C SLAIN1 GALNT9 CCDC102B PARD3B PIK3CB CKM LRP1B CDK14 UGGT2 CLTCL1 NLGN1 CHL1 ADAMTSL1 CERS6 ITGA6 IFNAR1 GRIA3 TBC1D16 ATP23 TG OR9Q1 SEC62 STK10 SPIDR COL4A1 TCEA3 PRKCB DNASE1 CCDC77 VPS13C ZFHX4 EDEM2 TCERG1L DLGAP2 AKR1C8 SCARA5 MAMLD1 MAST4 MFSD8 SSC4D GUCY1A2 DCLK1 TYW1 DYSF SESN1 ANKLE2 SNX29 ANGEL1 MACF1 SDCCAG8 VWF LRRC36 LHPP COMMD10 GNPTAB FAM234A MARVELD2 SPINK14 KIAA0825 FASTKD1 DUSP16 UBE2E3 TENM4 NPHP4 KCTD8 UGT2B28 WDR87 TP73 ATP9B ABCA13 WASHC1 MTCH2 ROBO2 NPEPPS AACS GGTA1 RRAS2 OSBPL8 FAIM2 SNTB2 UBE4B CNR2 TBX15 ITGB6 VEZF1 LRFN5 WAPL RAF1 VPS37B IL1RAPL2 ACSS3 CHODL ATP2B2 KCNH7 MIEN1 PANK4 CKAP2 DYNC2H1 TPH2 FUT5 MRFAP1 RGPD6 CERS3 CABIN1 ZNF543 FBXO47 OSBPL10 BRD3OS IFT52 CNBD1 RAB3B CFAP276 BCL2 ZNF516 ZNF236 NBN LEUTX WDPCP CCNB3 CDH10 ARHGAP18 CYP4F12 RAD54L2 FMN2 TNR PIWIL1 MARCHF11 FGF14 SBF2 GCSH ZFAT BPHL RASGEF1C SLC8A1 PPP1R1C RGL3 SMPD4 KCNT2 KIT ZNF730 SCN5A TUBGCP2

Column: 12864_2020_7182_MOESM3_ESM.xlsx-S2-Genes
Caption: However, analysis of the genomes with OGM had revealed a deletion variant affecting the UGT**2**  Additional file 3: Supplementary Table S2. Primary gene list generated for NA24385 (GM24385) dataset filtration using the term Osteoporosis. A total of 307 genes were extracted (the UGT2B17 gene is highlighted). Columns show: Genes: Primary gene symbols. Terms: Query term associated with each gene. Each cell shows the gene symbol and, between parentheses, the query term and the database (Gene, OMIM, GTR or ClinVar) from which each gene was extracted. Clinical Significance: Only genes for which likely pathogenic or pathogenic variants were found in ClinVar are displayed in this column. The parentheses match the database order in column 2, displayed as (−, −, Pathogenic/Likely Pathogenic) to indicate the information is from ClinVar and not Gene or OMIM
Genes (275): CYP3A4 SQOR ALPL WNT1 MBL2 PUM1 LEP CYP27B1 KL S100A4 SLC6A4 IGF1R BDNF ANXA1 CD47 GH1 TNF IGF2 TUBA1B MAPK1 SLC37A4 SCG2 LCT WNT16 PER3 TSPAN12 PLS3 SPP2 CST3 GNPTAB COLEC10 P2RX7 DKK1 FBXO33 ZNF410 WLS THSD7A CA8 TGFB1 HGF SMAD2 CCNE1 PTN JAG1 IL1B BIRC2 HP OSBPL1A NMU TMEM64 HSD11B1 ALB SP7 DOCK5 MMP3 MIF ABCB1 MAPK3 CNR1 ANXA2 TNFRSF11B TGFB2 GREM2 CCR2 PTGER4 CD40 ADRB2 GSTT1 NHERF1 LRP5 TNFSF11 POMC CXCL8 SFRP4 INSL3 IRS2 KIT CCL2 CER1 NLRP3 BGLAP ESR1 TRAF6 GC MMP14 PLEKHO1 LRP4 SAA1 PIK3CA FTO TWIST1 SNX10 MTOR SLC11A2 CSTA CYP17A1 MST1R COL13A1 NOS3 ICAM1 CA10 IL1A PLOD1 CCL4 SIRT1 SATB2 STAT1 NPY2R BMP4 FTCDNL1 GSN ZYX TLR4 ALDH7A1 TNFRSF1B CASR APP MTHFR APOE RARRES2 RUNX2 TNFRSF11A ALDH2 MC4R CD44 GHR ALOX12 MMP2 PTPN11 DPP4 IL15 TP53 NMUR2 AR IL17A VPS13B IBSP AMFR ADIPOQ CYP19A1 BMP2K SMAD3 KDM5A SLC34A1 RXFP2 IL18BP CTNNB1 FGFBP1 SLC7A7 PPARGC1A NPNT DNM1L ARHGEF3 VDR UGT2B17 SLC22A11 ACE GSTM1 VIP LRP6 LEPR FRZB CX3CL1 PRKAR1A COL1A1 TBC1D8 TSC22D3 FGF2 MEF2C NPPB RMND1 ETS1 PTK2B P2RX4 GDF11 MAP9 SOST NOS1 ATF6 SPARC TMCO1 SPRY1 IL16 CCL20 TYROBP GLS RNF185 TUG1 TIPE2 ITLN1 ESR2 WRN SPP1 THBS1 IL6 NPY NOX4 CCDC170 PYGL SOX9 SMS COL1A2 EPHB2 IGF1 ITGA2B BRCA1 G6PC1 LTA DVL2 LGR4 SLC1A3 DCAF13 PDLIM4 TYMS SOX6 LRRC4C IL10 ATP6V1H PTH FSHB CNR2 SOD2 SHBG CYP1B1 LTF RHOA ITGA1 VKORC1 WWTR1 PTHLH ADORA2A HSPA5 EFNB2 AHSG CALCR SFRP1 AKT1 CARTPT ANKH NOG WNT3A GALNT3 CRY2 ALOX15 LGMN NOTCH2 MTNR1B WNK4 HLA-A PON1 VEGFA BRCA2 GPR68 BMP2 KAT2A CCN4 MCM6 CDX2 FGF21 QPCT CTSK HLA-B IL37 SMAD7 XYLT2 FGF23 TRPV1 CYP1A1 DOK6 FDPS SERPINE1 SERPINA12 THSD4 RAP1A ASIC2
